Source: Rummagene, which extracts columns of genes from supplementary tables. Genes are given as human symbols even where the study used another organism, and not in the table's order.

Genes (20): ACP5 ABCA2 ACHE ACADM ABO ACP6 ABHD14B ACAN ACE2 ACOX1 ACE ACADSB AARSD1 ACAA1 A1BG ABL1 ACOT13 ACP1 AAMDC ABRAXAS2
Column: mmc1.pdf-22-Proteins

Genes (24): ACY1 ADA2 ADAMTS8 ADAMTS1 ACY3 ADAM15 ACYP1 ACVRL1 ADAMTS4 ACTA2 ADAMTS16 ADAM22 ADAM9 ADAMTS15 ADAM12 ADAM23 ADAMTS13 ACTN4 ADA ACSL1 ACTN2 ADAMTSL2 ADAM8 ACRV1
Column: mmc1.pdf-23-ACRBP

Genes (24): AGR3 ADAMTSL5 ADH1B ADGRE2 ADGRG1 ADH4 ADIPOQ ADGRE1 ADGRV1 ADRA2A ADD1 AFAP1 AFP ADGRE5 AFM ADGRD1 ADM AGR2 ADCYAP1R1 AGBL2 ADGRG2 ADGRB3 ADGRF5 AGER
Column: mmc1.pdf-24-ADAMTSL4

Genes (24): ALCAM AKR1B1 AKT2 AKT3 AKAP12 AKT1S1 AHNAK AHSG AIF1L AK1 AGRP AGXT AKR1B10 AHNAK2 AHSA1 AIFM1 AGT AKR1C4 AHCY AIF1 AHSP AK2 AIDA AKR7L
Column: mmc1.pdf-25-AGRN

Genes (23): ANGPTL1 ALPP AMFR AMPD3 AMN ANGPTL2 AMBN ALDH2 AMOTL2 AMBP AMIGO2 ALMS1 ANGPT2 AMOT AMIGO1 AMY2A ALPI AMY2B ALDH5A1 ALDH3A1 ANG AMDHD2 ANGPT1
Column: mmc1.pdf-26-ALDH1A1

Genes (23): ANXA1 ANKMY2 ANGPTL4 ANGPTL7 ANKRD54 ANXA5 ANXA11 AOC1 ANK2 AP1G2 ANPEP ANKRA2 ANXA10 ANXA4 APBB1IP AP3S2 AOC3 AP3B1 AP2B1 ANXA2 APCS ANXA3 APEX1
Column: mmc1.pdf-27-ANGPTL3

Genes (24): ARFIP1 APOM APOC1 AREG ARG1 APPL2 APP ARF6 APOF APRT APOH APOA2 ARG2 APOA4 APOE APOA1 APOB APOL1 APOD APOBR ARHGAP30 ARHGAP25 ARHGAP1 ARAF
Column: mmc1.pdf-28-APLP1

Genes (24): ASGR1 ARSA ARID3A ARHGEF12 ARL13B ARMCX2 ASGR2 ARNT ASRGL1 ASAH1 ARHGEF1 ARHGEF10 ASAH2 ARSB ASPN ART3 ARL2BP ASPSCR1 ARID4B ARHGEF5 ART5 ARTN ARHGAP5 BMAL1
Column: mmc1.pdf-29-ARHGAP45

Genes (24): ATP1B4 ATP1B3 ATF4 ATXN2L ATP6V1D ATXN10 ATP6V1G1 ATP5F1D ATF2 ATP1B2 ATP2B4 ATP6V1G2 ATOX1 ATXN2 ATP5IF1 ATG16L1 ATRN ATP6AP2 ATRAID ATP6V1F ATP5PO ATG4A ATP1B1 ATXN3
Column: mmc1.pdf-30-ASS1

Genes (24): BAG4 BCAM AZU1 B2M BAIAP2 BAG6 B4GAT1 BABAM1 BCAT2 BAX BAG3 BAMBI B4GALT1 BCHE B3GAT3 BATF BACC1 AXL BCAT1 BCAN B3GNT7 BACH1 AZI2 BANK1
Column: mmc1.pdf-31-AXIN1

Genes (24): BMP6 BLMH BCL7A BEX3 BLVRB BCR BCL2L15 BHLHE40 BMP4 BIN2 BDNF BGN BECN1 BID BCL7B BHMT2 BCL2L1 BCL2L11 BMP10 BIRC2 BGLAP BLOC1S3 BLNK BLOC1S2
Column: mmc1.pdf-32-BCL2

Genes (23): BOC BSG BSND BPIFB2 BTD BST2 BRD2 BST1 BRAP BRDT BPIFB1 BRD1 BOLA1 BNIP3L BPIFA2 BRSK2 BTLA BRME1 BRD3 BNIP2 BTN1A1 BRK1 BTC
Column: mmc1.pdf-33-BMPER

Genes (23): C5 BTN3A2 C1QA CHLSN C1QBP C1QTNF9 C1QTNF1 C3 C4BPB C1QL2 C19orf12 C1R C1QTNF6 C2 C2orf69 C1QTNF5 C7 C9 C1RL C1S C1GALT1C1 C2CD2L C8B
Column: mmc1.pdf-34-BTN2A1

Genes (24): CA13 CACNB1 CALB1 CA1 CACYBP CA6 CALB2 CA11 CA7 CA3 CACNA1H CA9 CA8 CALCA CADPS CABP2 CA5A CA12 CA2 CACNA1C CA4 CACNB3 CA14 CALCB
Column: mmc1.pdf-35-C9orf40

Genes (24): CASQ2 CASP8 CALY CASP2 CASP3 CASP9 CALCOCO2 CBLN1 CBLN4 CANT1 CASP4 CAT CAPN3 CBLIF CAMLG CARHSP1 CAMSAP1 CASP1 CASP7 CASP10 CASC3 CAMKK1 CAPG CAPS
Column: mmc1.pdf-36-CALCOCO1

Genes (24): CCL11 CCDC80 CCL24 CCL15 CCL17 CCL14 CC2D1A CCL2 CCL19 CCL26 CCDC28A CCL25 CCDC134 CCL23 CCAR2 CCER2 CCL16 CCL20 CBX2 CCDC50 CCL13 CCL21 CCL22 CCL18
Column: mmc1.pdf-37-CBS

Genes (24): CCNE1 CCL3 CD164 CCL5 CD160 CCL7 CCL8 CCT5 CD163 CCL4 CCN4 CCN1 CD101 CCS CCN2 CCND2 CD109 CD177 CCN3 CCN5 CD14 CCL28 CD1C CD164L2
Column: mmc1.pdf-38-CCL27

Genes (24): CD276 CD274 CD2AP CD302 CD209 CD300C CD300A CD33 CD3D CD300E CD27 CD248 CD300LF CD226 CD34 CD28 CD22 CD36 CD207 CD244 CD300LG CD200 CD200R1 CD38
Column: mmc1.pdf-39-CD2

Genes (24): CD6 CD80 CD4 CD3G CD63 CD84 CD58 CD5 CD46 CD59 CD82 CD86 CD40 CD69 CD55 CD74 CD40LG CD72 CD83 CD5L CD48 CD79B CD70 CD7
Column: mmc1.pdf-40-CD3E

Genes (24): CDCP1 CD99 CDC42BPB CDH4 CDC37 CDH6 CDC25A CDH1 CDC27 CDHR2 CDH22 CDH3 CDC26 CD99L2 CDH15 CDH5 CDA CDAN1 CDH23 CDC123 CDHR1 CDH17 CD93 CDH2
Column: mmc1.pdf-41-CD8A

Genes (24): CDKN1A CEACAM1 CELSR2 CDNF CEACAM6 CELA2A CEACAM19 CEACAM8 CDSN CEACAM3 CEACAM20 CDK5RAP3 CEACAM21 CDK1 CEACAM5 CEBPA CDON CDKL5 CDKN2D CEMIP2 CEACAM18 CEBPB CEACAM16 CELA3A
Column: mmc1.pdf-42-CDHR5

Genes (24): CETN3 CEP350 CEP164 CPAP CFHR2 CEP152 CES1 CES3 CFHR4 CEP43 CERT1 CFC1 CEP170 CEP20 CFHR5 CES2 CEP85 CETN2 CENPF CFB CFD CEP112 CFH CEP290
Column: mmc1.pdf-43-CEND1

Genes (23): CHCHD6 CHCHD10 CIAPIN1 CHRDL1 CHEK2 CHP1 CHAD CHGB CGN CGA CHGA CHMP1A CHRM1 CFP CHAC2 CINP CGREF1 CHRDL2 CHIT1 CHL1 CHI3L1 CHM CHMP6
Column: mmc1.pdf-44-CFI

Genes (23): CLEC1A CLASP1 CLEC12A CLEC6A CLGN CLEC4C CLEC4A CLC CLEC14A CLEC4D CLEC3B CLEC10A CLEC1B CLEC4M CLEC2L CLEC4G CLEC7A CKAP4 CIRBP CLEC5A CIT CKB CLEC11A
Column: mmc1.pdf-45-CILP

Genes (24): CLSPN CLINT1 CLSTN2 CLSTN3 CLSTN1 CNTN2 CNPY4 CLTA CLU CNPY2 CLMP CNP CLUL1 CLPP CNGB3 CNTN1 CLPS CLIP2 CLNS1A CNDP1 CNST CNTF CMC1 CMIP
Column: mmc1.pdf-46-CLIC5

Genes (24): COL4A4 COL5A1 CNTNAP2 COL9A2 CNTN5 COL28A1 COL9A1 CNTNAP4 COL2A1 COMMD9 COCH COL15A1 COL18A1 COLEC12 COPB2 COL4A1 COL6A3 COMP COL1A1 COL24A1 CNTN4 COL3A1 COMT COMMD1
Column: mmc1.pdf-47-CNTN3

Genes (24): COX6B1 CPQ CPB2 CPA2 CPA1 CORO1A CPM CORO6 CPVL COX5B CPOX CR1 CPA4 CPTP CPLX2 CPE CPPED1 CRADD CPB1 CPXM2 CPXM1 CRACR2A CR2 COQ7
Column: mmc1.pdf-48-COPE

Genes (24): CRHR1 CRELD2 CSDE1 CRYBB1 CRYM CRELD1 CREG1 CRHBP CRX CRTAP CRH CREBZF CRNN CRLF1 CRKL CRYGD CRYZL1 CRYBB2 CRIM1 CRTAM CRIP2 CRISP2 CRTAC1 CRISP3
Column: mmc1.pdf-49-CREB3

Genes (23): CSNK2A1 CTLA4 CST5 CTHRC1 CSH1 CSPG5 CST7 CSF3R CSTB CSRP3 CTF1 CTNNA1 CSF3 CSF2RB CSF1R CST6 CST1 CSNK1D CSF2RA CSF2 CSPG4 CTBS CST3
Column: mmc1.pdf-50-CSF1

Genes (24): CTRC CX3CL1 CTSH CTSS CTSO CWC15 CTSE CUZD1 CXCL16 CXCL10 CTSV CXCL14 CXCL13 CTSL CTSB CXCL1 CXCL12 CTSC CTSD CTSZ CXADR CTRL CTSF CXCL11
Column: mmc1.pdf-51-CTRB1

Genes (24): CXCL5 DAPK2 CXCL9 DCDC2C DBI CYB5R2 CXCL6 CXCL8 DAND5 DBNL DAPP1 DBN1 DAAM1 DAG1 DCC CYTH3 CYP24A1 CYTL1 CXCL3 CYB5A DARS1 DAB2 DCBLD2 DBH
Column: mmc1.pdf-52-CXCL17

Genes (23): DDT DCN DDI2 DDC DCUN1D1 DCTPP1 DDX4 DDX1 DECR1 DCTN6 DCTD DDA1 DDX39A DDHD2 DCTN1 RIGI DCXR DDX25 DCTN2 DDR1 DDAH1 DDX53 DCUN1D2
Column: mmc1.pdf-53-DCLRE1C

Genes (22): DEFB116 DKK1 DIPK1C DIABLO DENND2B DHRS4L2 DGKA DHODH DLK1 DIPK2B DKK3 DEFB118 DLL1 DENR DFFA DGCR6 DGKZ DHPS DKKL1 DLG4 DLGAP5 DKK4
Column: mmc1.pdf-54-DEFB103A_DEFB103B

Genes (24): DNAJC9 DNMBP DNAJB1 DNAJC21 DMP1 DNM3 DOCK9 DOC2B DNAJA4 DNLZ DNAJA1 DNPEP DMD DOK2 DNPH1 DNER DNM1 DNAJB6 DNAJB8 DNAJC6 DNAJA2 DNAJB2 DOK1 DNAJB14
Column: mmc1.pdf-55-DLL4

Genes (23): DUSP3 DTNB DTYMK DPY30 DPP4 DSG4 DSC2 DPP6 DTX2 DTX3 DPP7 DSG2 DRG2 DRAXIN DUSP29 DPEP1 DPT DPP10 DUOX2 DTD1 DSG3 DSCAM DUT
Column: mmc1.pdf-56-DPEP2

Genes (23): ECE1 EDEM2 EDAR EEF1D EDA2R EBAG9 ECHS1 EFHD1 EDIL3 ECHDC3 ECSCR EFEMP1 DRC8 DYNLT1 EDF1 ECM1 DYNC1H1 EDDM3B EFCAB14 EDN1 DYNLT3 EDNRB ECI2
Column: mmc1.pdf-57-DXO

Genes (24): ELN EHD3 EIF5A EIF5 EIF4G3 EIF2AK2 EIF4E EFNA4 EIF1AX EHBP1 EGFLAM ELAC1 EGF EFNB2 ELAVL4 EIF2S2 EIF4B EIF4EBP1 EIF2AK3 ELOA EGFL7 EGLN1 EIF4G1 EGFR
Column: mmc1.pdf-58-EFNA1

Genes (24): ENPP7 ENTR1 ENTPD2 ENOPH1 ENTPD6 EPHA10 ENPP2 ENTPD5 EPCAM ENPEP ENO3 ENPP6 ENDOU EPB41L5 EPHA1 EP300 ENSA ENG EPGN ENAH ENO2 ENPP5 ENO1 ENOX2
Column: mmc1.pdf-59-ELOB

Genes (23): EREG EPS8L2 ERP29 EPN1 ESM1 ERCC1 EPHA4 EPPK1 ERMAP ERBB3 ERC2 ESPL1 ERBIN EPHB4 EPHB6 ERP44 ERBB4 ERN1 EPO ERBB2 ESAM ERI1 EPHX2
Column: mmc1.pdf-60-EPHA2

Genes (24): FABP4 EXTL1 EVI5 FABP3 F13B FABP1 FABP2 EVPL F3 F10 F2R EVI2B EZR F7 F2 F9 EXOSC10 ESYT2 F11R FABP9 FABP6 F11 F12 FABP5
Column: mmc1.pdf-61-ESR1

Genes (24): FARSA FBP1 ARB2A FCER1A FAM20A FAS FAM3B FCGR3B FAM3D FCER2 FADD FASLG FCGR2A FCN2 FAM171B FCAR FBN2 FCN1 FCAMR FCGR2B FAM3C FAM171A2 FBLN2 FAP
Column: mmc1.pdf-62-FAM13A

Genes (24): FCRL2 FCRLB FGF23 FGF7 FCRL5 FDX1 FGA FETUB FEN1 FGF12 FGF2 FGF3 FCRL6 FGF21 FGD3 FGF16 FGFBP1 FDX2 FGF6 FES FCRL3 FGF5 FGF19 FGF20
Column: mmc1.pdf-63-FCRL1

Genes (24): FGFBP3 FLT3 FH FHIT FGR FLT3LG FLT1 FGFR4 FHIP2A FGFBP2 FMR1 FKBP5 FKBP1B FKBP7 FIS1 FGFR2 FKBP4 FKBP14 FLT4 FLI1 FMNL1 FGL1 FLRT2 FKBPL
Column: mmc1.pdf-64-FGF9

Genes (24): FUT1 FOXO3 FTCD FOXO1 FSTL1 FOLR1 FOLR3 FUOM FOSB FSHB FOLR2 FRMD4B FOLH1 FOXJ3 FOS FSTL3 FST FRMD7 FRZB FNTA FURIN FUCA1 FUS FNDC1
Column: mmc1.pdf-65-FN1

Genes (24): GALNT10 GALNT2 GAGE2A FUT8 GAS2 FXN GABARAP GAPDH FXYD5 GALNT3 GART GALNT7 GABARAPL1 GAD2 GADD45B GABRA4 GAD1 GAMT GADD45GIP1 FYB1 GAL FZD8 FZD10 GALNT5
Column: mmc1.pdf-66-FUT3_FUT5

Genes (24): GFRA1 GBP1 GFER GASK1A GAST GBA1 GCNT1 GDNF GET3 GFRA2 GBP4 GCG GFOD2 GCLM GCHFR GC GCC1 GBP6 GATA3 GBP2 GDF2 GDF15 GFAP GATD3
Column: mmc1.pdf-67-GAS6

Genes (24): GIT1 GHRL GGACT GHRHR GHR GH1 GIPC3 GIMAP7 GKN1 GFRAL GH2 GGA1 GIMAP8 GIPR GGT1 GGT5 GLA GGCT GIPC2 GGH GIP GJA8 GIGYF2 GID8
Column: mmc1.pdf-68-GFRA3

Genes (24): GOLGA3 GORASP2 GNLY GLP1R GM2A GNAS GLO1 GMPR2 GNGT1 GLRX GLYR1 GLRX5 GLIPR1 GLT8D2 GNE GLOD4 GLI2 GMPR GMFG GOPC GNPDA2 GOT1 GNPDA1 GOLM2
Column: mmc1.pdf-69-GLB1

Genes (24): GPR37 GRAP2 GP5 GRHPR GPR158 GRIK2 GPHA2 GRN GPD1 GPA33 GP1BB GPKOW GPR101 GPC5 GP6 GPC1 GRIN2B GPI GPNMB GPRC5C GPIHBP1 GRK5 GPR15LG GP2
Column: mmc1.pdf-70-GP1BA

Genes (24): GZMB GSTT2B HAO1 GTF2IRD1 GUK1 HAGH GUSB H2AP GSTA1 GSR GUCY2C HADH GRPEL1 GTPBP2 GZMA GSTM4 GRSF1 GSAP GYS1 GZMH GUCA2A GSN GSTP1 GSTA3
Column: mmc1.pdf-71-GRP

Genes (23): HCLS1 HDAC8 HDGFL2 HEPH HEXIM1 HEG1 HDGF HEBP1 HBQ1 HIF1A HBEGF HGFAC HDDC2 HHEX HGF HIP1R HAVCR2 HDAC9 HGS HEPACAM2 HARS1 HBZ HIP1
Column: mmc1.pdf-72-HAVCR1

Genes (24): HLA-E HS3ST3B1 HMGCS1 HNRNPUL1 HRAS HMOX2 HNRNPK HMOX1 HMGCL HRC HLA-DRA HLA-A HK2 HMBS HMCN2 HPSE HRG HPGDS HMMR HS6ST1 HS1BP3 HNMT HPCAL1 HNF1A
Column: mmc1.pdf-73-HJV

Genes (24): ICA1 HTR1A ICAM5 HTR1B HSD11B1 ICAM1 HSPB1 HTRA2 HSD17B3 ID4 HSD17B14 HYOU1 HSPA1A ICAM3 ICOSLG ICAM4 HSPG2 HSPA2 ICAM2 HSPB6 HSDL2 HYAL1 HSBP1 HSP90B1
Column: mmc1.pdf-74-HS6ST2

Genes (24): IDS IFI30 IFNW1 IFNAR1 IFNG IGFBP3 IFNLR1 IFNL1 IGDCC4 IFT20 IGF1R IDO1 IFIT3 IFNGR1 IGDCC3 IFNGR2 IGF2BP3 IDUA IFNL2 IGFBP1 IGBP1 IGFBP2 IFIT1 IGF2R
Column: mmc1.pdf-75-IDI2

Genes (22): IGHMBP2 IGFL4 IKBKG IGSF21 IL11 IL13 IGLON5 IL10 IGFBP6 IGSF3 IL13RA1 IGFBPL1 IL13RA2 IGSF9 IL12RB1 IL10RB IL12B IGSF8 IL10RA IKZF2 IL12RB2 IGFBP7
Column: mmc1.pdf-76-IGFBP4

Genes (24): IL17D IL17C IL1A IL18RAP IL15RA IL1R1 IL19 IL2 IL18R1 IL36R IL20RA IL1R2 IL17RB IL20 IL17F IL18BP IL17A IL1RAP IL33R IL1B IL18 IL17RA IL16 IL1RN
Column: mmc1.pdf-77-IL15

Genes (24): IL34 IL2RG IL24 IL6ST IL5 IL36A IL4R IL32 IL3 IL31 IL6R IL36G IL2RB IL3RA IL31RA IL4 IL33 IL6 IL22RA1 IL22 IL21R IL2RA IL5RA IL25
Column: mmc1.pdf-78-IL20RB

Genes (24): IMPA1 IL9 INPP5D IMPG1 INSR IRAK1 INSL3 INPP1 INHBB IMPACT INPPL1 ISLR2 IL7R ILKAP INSL5 INPP5J IPCEF1 IMMT INSL4 IQGAP2 ING1 INHBC IRAG2 IRAK4
Column: mmc1.pdf-79-IL7

Genes (24): ITPA ITGBL1 ITGA11 ITGAL ITGB2 ITGB5 ITGB1BP2 ITGB1 ITGB1BP1 ITGB7 ITGA6 ITIH1 ITIH5 ITGA2 ITGA5 ITM2A ITGAM ITIH4 ISM2 IST1 ITGAV ITGAX ITGB6 ITIH3
Column: mmc1.pdf-80-ISM1

Genes (24): IVD KEL KDR ITPRIP KHK KCNC4 JAM3 JPT2 JMJD1C KAZN KIAA2013 JUN KCNH2 KIAA1549 KAZALD1 JCHAIN KDM3A KCTD5 KIAA1549L KHDC3L KCNIP4 JAM2 KIAA0319 IZUMO1
Column: mmc1.pdf-81-ITPR1

Genes (24): KIF22 KLK13 KIRREL1 KIRREL2 KLK14 KITLG KLK10 KIR3DL2 KIFBP KIT KIR2DL3 KLK11 KLK15 KIR2DS4 KLB KLK12 KLK4 KLF4 KIR2DL2 KLK1 KIR3DL1 KIF20B KLK3 KLHL41
Column: mmc1.pdf-82-KIF1C

Genes (24): KRT5 KRT8 KLRK1 KRT14 KRT19 LAG3 KLRF1 KLKB1 KLRD1 KLK7 LAIR2 KRT17 L1CAM L3HYPDH LAIR1 KLRC1 LACRT KLK8 LACTB2 KRT18 KYNU KRT6C KYAT1 KLRB1
Column: mmc1.pdf-83-KLK6

Genes (24): LECT2 C6orf58 LEFTY2 LAMP3 LCN2 LAMTOR5 LAP3 LAMP2 LCN15 LATS1 LBR LAT LDLR LCAT LAYN LAT2 LAMA4 LBP LAMB1 LARP1 LAMP1 LCP1 LDLRAP1 LELP1
Column: mmc1.pdf-84-LAMA1

Genes (23): LIF LGMN LHPP LILRA4 LILRB2 LGALS1 LEPR LGALS9 LILRB1 LETM1 LILRA3 LGALS3 LILRA2 LILRB5 LGALS8 LEP LIFR LILRA5 LILRB4 LGALS3BP LHB LGALS4 LILRA6
Column: mmc1.pdf-85-LEO1

Genes (24): LRG1 LMNB2 LONP1 LRP1 LRRC59 LRFN2 LRCH4 LPO LRIG1 LRRC25 LMOD2 LRIG3 LRP2BP LRPAP1 LRRC38 LMOD1 LPCAT2 LRP2 LRP11 LRRC37A2 LPA LPL LPP LMNB1
Column: mmc1.pdf-86-LIPF

Genes (24): LYN LRTM1 LSM1 LTA4H LRTM2 LY75 LTA LYPD3 LTBP3 LXN LSP1 LRRN1 LTO1 LYAR LY96 LY6D LYPD1 LSM8 LY9 LTB LTBP2 LTBR LUZP2 LYPD8
Column: mmc1.pdf-87-LRRFIP1

Genes (24): MAEA M6PR MAN1A2 MANEAL MAP2K6 LYZL2 MANSC1 MAP2K1 MANF LYSMD3 MAMDC4 MAD1L1 MAN2B2 MAP1LC3B2 MANSC4 MAP3K5 MAGED1 MAP2 LZTFL1 LYVE1 MAGEA3 MAG MAMDC2 MAP1LC3A
Column: mmc1.pdf-88-LYPLA2

Genes (24): MAPKAPK2 MECR MAPK9 MAVS MBL2 MB MATN2 MCTS1 MARS1 MAPK13 MDGA1 SAXO6 MCEE MCAM MASP1 MDH1 MAPT MCEMP1 MAX MAPRE3 MCFD2 MDK MARCO MATN3
Column: mmc1.pdf-89-MAP4K5

Genes (24): MESD METAP1 MICALL2 MIA MEGF9 MELTF MGLL MFGE8 MED21 MFAP3L MFAP4 C1orf56 MERTK MGMT MEPE MET MEP1B MEGF11 MEGF10 MFAP3 MFAP5 METAP1D METAP2 MEP1A
Column: mmc1.pdf-90-MED18

Genes (24): MMP8 MMP7 MMP10 MOCS2 MIF MMP12 MLLT1 MOG MLN MNDA MITD1 MMP15 MN1 MMP9 MILR1 MMUT MMP1 MINK1 MMP3 MME MMP13 MNAT1 MKI67 MINDY1
Column: mmc1.pdf-91-MICB_MICA

Genes (23): MRPS16 MORN4 MORF4L2 MORF4L1 MPIG6B MPRIP MSR1 MST1 MSLN MPHOSPH8 MSTN MRPL46 MPO MTDH MSMB MSRA MRPL24 MRI1 MRPL58 MRC1 MRPL52 MPI MRPL28
Column: mmc1.pdf-92-MORC3

Genes (24): MVK MYDGF MYL3 MTR MTSS1 MYL4 MXRA8 MTPN MYL6B MUC13 MYH7B MYH9 MUC16 MTIF3 MYBPC1 MUCL3 MTHFSD MUC2 MYBPC2 MYCBP2 MTUS1 MYH4 MTSS2 MYL1
Column: mmc1.pdf-93-MTHFD2

Genes (24): MYOC NCAM1 MZB1 MYOM3 NADK NAGA NAA10 NAGK NAPRT NAA80 MYO6 NCAM2 NACC1 NAMPT NBN MYO9B NAP1L4 MYOM1 NARS1 NAGPA NAAA MZT1 MYOM2 NBL1
Column: mmc1.pdf-94-MYLPF

Genes (24): NCR3LG1 NCS1 NDUFB7 NEFL NEDD9 NECTIN2 NEDD4L NELL1 NECAP2 NCLN NELL2 NCR1 NEO1 NEK7 NCK2 NCF2 NECTIN4 NDST1 NDUFA5 NDUFS6 NECTIN1 NDRG1 NEB NENF
Column: mmc1.pdf-95-NCAN

Genes (24): NGFR NFATC3 NID1 NGF NFASC NFKB1 NINJ1 NFX1 NHLRC3 NFATC1 NFKBIE NLGN1 NFKB2 NFYA NME1 NFU1 NIT2 NLGN2 NFE2 NGRN NID2 NFIC NFAT5 NIT1
Column: mmc1.pdf-96-NEXN

Genes (24): NPL NPTX1 NOS3 NPM1 NMRK2 NPPC NPDC1 NPTN NMT1 NOTCH2 NOS2 NOS1 NPR1 NPPB NOMO1 NPC2 NOTCH3 NMNAT1 NPTX2 NMI NPHS2 NOTCH1 NPHS1 NOP56
Column: mmc1.pdf-97-NME3

Genes (23): NRCAM NPY NTF3 NUBP1 NRGN NUDT10 NTRK2 NUCB2 NUDC NT5C1A NSFL1C NTRK3 NT5C NRP1 NRXN3 NT5C3A NUDT15 NT5E NRP2 NTF4 NRTN NUB1 NRN1
Column: mmc1.pdf-98-NPTXR

Genes (24): ORM1 OCLN OMP NXPH1 OMD NXPE4 NUMB NUDT2 ODAM OPLAH NUDT5 OPHN1 OMG OGN OFD1 OGA OGT OBP2B OLFM4 OGFR NUP50 NXPH3 OLR1 OPTC
Column: mmc1.pdf-99-NUDT16

Genes (24): PAGR1 PADI4 OSMR P4HB PALM2AKAP2 PAK4 PACS2 OXT OSCAR OSTN PAEP PAIP2B OXCT1 OSM OTOA PAFAH2 PADI2 PALLD PAFAH1B3 PALM3 OTUD6B PAG1 OTUD7B PALM
Column: mmc1.pdf-100-OSBPL2

Genes (24): PCDHB15 PCNA PCSK9 PCYT2 PAXX PBK PCARE PDAP1 PARP1 PARK7 PBXIP1 PCDH12 PCDH17 PCDH9 PCBP2 PCDH7 PCBD1 PAPPA PCSK7 PAMR1 PCOLCE PBLD PCDH1 PARD3
Column: mmc1.pdf-101-PAM

Genes (24): PDGFB PDIA5 PDCD6 PDGFA PDZK1 PDE4D PDZD2 PDIA4 PDGFC PDE5A PDLIM7 PDLIM5 PDGFRA PEAR1 PDCD1LG2 PDIA3 PDIA2 PDXDC1 PDCL2 PDGFRB PDRG1 PDCD5 PDE1C PDP1
Column: mmc1.pdf-102-PDCD1

Genes (24): PHLDB2 PGLYRP4 PGLYRP1 PFDN2 PEPD PGD PGLYRP2 PFKFB2 PENK PHYKPL PFDN6 PGA4 PGR PI16 PGF PECR PER3 PFDN4 PHACTR2 PHOSPHO1 PF4 PGM2 PECAM1 PHLDB1
Column: mmc1.pdf-103-PEBP1

Genes (24): PKD1 PLAUR PLA2G15 PIBF1 PIK3IP1 PLB1 PKN3 PLA2G7 PIK3AP1 PLA2G4A PKLR PLAU PIGR PILRB PLCB1 PIKFYVE PITHD1 PKD2 PLAT PILRA PLA2G10 PLA2G1B PLA2G2A PINLYP
Column: mmc1.pdf-104-PI3

Genes (24): PMCH PLXNA4 PLIN1 PLPBP PODXL PNPT1 PM20D1 PLEKHO1 PLG PNMA2 PNLIPRP2 PLTP PLXDC1 PLXNB3 PLXNB2 PLXDC2 PLIN3 PMVK PMM2 PNMA1 PLSCR3 PNLIPRP1 PMS1 PNLIP
Column: mmc1.pdf-105-PLCB2

Genes (24): PPME1 PPIE POF1B PPP1R14A PPM1F PPM1A POMC PPIB PON2 PPIF PPM1B PON1 PPL PPP1R12B PPP1R14D PPCDC POLR2F POSTN PON3 PPP1R12A PPP1CC POLR2A PPP1R2 PPBP
Column: mmc1.pdf-106-PODXL2

Genes (24): PRKD2 PRDX5 PRDX6 PRKAR1A PRG3 PRKAR2A PRELP PPP3R1 PPY PPT1 PREB PRDX1 PRDX3 PRKAG3 PQBP1 PRCP PRC1 PPP2R5A PRAME PRAP1 PRKAB1 PRG2 PRKCQ PRDX2
Column: mmc1.pdf-107-PPP1R9B

Paper: PMC12615346 (part 1 of 2)
